Paper: PMC8021514
Gene lists read by software from the paper's tables and supplementary files (Rummagene). Names were converted to human gene symbols, whatever the organism studied; row order is not kept.

Column: 432_2021_Article_3541.nxml--Gene_symbol
Caption: The DNA methylation levels of the **1**  Potential marker CpG sites discriminating the early recurrence (ER) group from the non-ER group based on Infinium assay, for which data had been verified using pyrosequencing in the initial cohortZMIZ1-AS1GPC6CDK14PDGFDNLGN1DOCK10NCOR2NBPF25PHIST1H2BIGIMAP4TPK1
Genes (8): NLGN1 NCOR2 PDGFD DOCK10 CDK14 GPC6 TPK1 GIMAP4
